Paper: PMC5981615
Gene lists read by software from the paper's tables and supplementary files (Rummagene). Names were converted to human gene symbols, whatever the organism studied; row order is not kept.

Column: 41598_2018_Article_26783.nxml--Non-cancer_Gene
Caption: We used the existing drug-target interaction data and 8**1**  The potential anticancer targets and corresponding non-cancer targetIL18VCAM1CD4CSF2GRB2IL10ITGB1THAPAF1ARAFARF6ATF2ATF4BDNFCASP3CD40CDC42CXCL12EDN1F2RGJA1IGF1INSKAT2BNPR2NPYPIK3CGotherPRKAB1
Genes (28): CCL2, CDK1, CDK2, CDK5, CSF1, CSNK2A1, E2F1, F2, FGF2, HDAC1, HGF, IL6, LYN, MAPK3, MMP9, NFKB1, NOS3, PLK1, PPARA, PRKCZ, PTGS2, PTK2B, TNF, TNFRSF1B, VEGFA, WEE1, XIAP, YES1

Column: 41598_2018_Article_26783.nxml--Non-cancer_Gene_1
Genes (28): APAF1, ARAF, ARF6, ATF2, ATF4, BDNF, CASP3, CD4, CD40, CDC42, CSF2, CXCL12, EDN1, F2R, GJA1, GRB2, IGF1, IL10, IL18, INS, ITGB1, KAT2B, NPR2, NPY, PIK3CG, PRKAB1, TH, VCAM1

Column: 41598_2018_26783_MOESM3_ESM.xlsx-Sheet1-Supplementary_Table_S3_The_validation_of_anticancer_drug_targets_using_text_mining
Caption: anticancer drug targets were closely associated with both SL and cancer (see Supplementary Table **S3**)  Dataset 3
Genes (16): APAF1, BID, CASP3, CD4, CDC42, CDK1, CDK2, IL10, LBP, PLK1, PPARA, PRKCZ, TH, TNF, WEE1, YES1

Column: 41598_2018_26783_MOESM3_ESM.xlsx-Sheet1-Unnamed_4
Caption: anticancer drug targets were closely associated with both SL and cancer (see Supplementary Table **S3**)  Dataset 3
Genes (52): ACTN1, APAF1, ATF2, ATF4, BID, CASP3, CD4, CD40, CDC42, CDK1, CDK2, CRK, CSF1, CSF2, CSNK2A1, CXCL12, CXCL8, E2F1, EPO, F2R, FGF2, GNAO1, GRB2, HDAC1, HGF, HSPA1A, IGF1, IL4, IL6, ILK, ITGB1, KAT2B, LYN, MAP3K7, MAPK3, MMP9, NFKB1, PAK1, PIK3CG, PLK1, PTGS2, PYCARD, TH, TNF, TP73, TRAF6, VCAM1, VEGFA, WEE1, XIAP, YES1, ZYX

Column: 41598_2018_26783_MOESM1_ESM.xlsx-Sheet1-Supplementary_Table_S1_The_validation_of_anticancer_drug_targets_in_SynLethDB_database
Caption: corresponding cancer genes constitute 35 SL gene pairs in our predicted results (Supplementary Table **S1**)  Dataset 1
Genes (13): AKT1, APC, BAX, BCL2, CASP8, CDK4, CHUK, EGFR, JUN, MAPK1, MAPK8, MYC, TP53

Column: 41598_2018_26783_MOESM1_ESM.xlsx-Sheet1-Unnamed_2
Caption: corresponding cancer genes constitute 35 SL gene pairs in our predicted results (Supplementary Table **S1**)  Dataset 1
Genes (18): CASP3, CDK1, CDK2, E2F1, FGF2, HGF, IGF1, IL6, ITGB1, NFKB1, PLK1, PPARA, PRKAB1, PRKCZ, PTGS2, TNF, WEE1, XIAP

Column: 41598_2018_26783_MOESM2_ESM.xlsx-Sheet1-Unnamed_2
Caption: to have better effects in cancer therapy. More information is shown in Supplementary Table **S2**  Dataset 2
Genes (40): AKT2, APC, BRAF, BRCA1, CCND1, CDH1, CDK4, CDK6, CDKN2A, CDKN2C, CTNNB1, CYLD, EGFR, ERBB2, FGFR2, FGFR3, GNAS, HRAS, JAK2, KDR, KIT, KRAS, MAP2K4, MDM2, MET, MYC, NF1, NF2, NOTCH1, NRAS, PDGFRA, PIK3CA, PIK3R1, PTEN, RB1, SMAD4, STK11, TP53, TSC1, VHL

Column: 41598_2018_26783_MOESM2_ESM.xlsx-Sheet1-Unnamed_4
Caption: to have better effects in cancer therapy. More information is shown in Supplementary Table **S2**  Dataset 2
Genes (9): CDK1, CDK2, CDK5, HDAC1, IL6, LYN, PLK1, WEE1, YES1
